Paper: PMC11743796 (part 2 of 5)
Gene lists read by software from the paper's tables and supplementary files (Rummagene). Names were converted to human gene symbols, whatever the organism studied; row order is not kept.

Column: 41420_2025_2295_MOESM5_ESM.xlsx-aged_BV-2_vs_human_downreg-mouse
Genes (743): TNFRSF1B, IFIT3, CSF3R, ALAS1, BRWD1, IKBKE, MTHFS, MAN2B1, GSTO1, TNF, ITCH, GPR108, ARID3A, PLXDC1, CAT, RAB31, TOR3A, MAP3K11, LDLRAD3, UNC13A, HEATR5A, TMEM14C, SASH1, CHST10, RCN1, SLC8B1, RB1, NLRC4, TBXAS1, TMEM86A, SYNE1, NAMPT, IER3, CTTNBP2NL, UTRN, SLC27A4, TEC, PCDHGB2, DENND1A, NUDT12, NAGLU, TMUB2, TRIM21, TNFRSF14, PITPNC1, PDE1C, NFAM1, ROGDI, OAS3, LEPROT, BMF, VHL, PIANP, ZNF76, RHBDF2, KDR, SEMA4D, ITM2B, CCPG1, TLR1, HTT, OS9, MXI1, SUSD6, SERP1, IL33R, TAPBPL, MYADML2, AHR, ILK, SLC39A3, UGT1A10, SON, KCNK6, PTS, PCDHGA12, TOR4A, CAPZB, EIF4E3, ASAP1, PCDHGA5, PNPLA7, FGF11, CRYBG3, CMTM6, GGTA1, MTMR14, CLU, SOX12, TMEM179B, PNPLA2, MROH2A, CD40, C1QB, INPP5K, NR1H3, ESYT1, PCDHGB1, INPP4B, TARM1, CLEC12A, ULK1, MECP2, CLN3, DSTYK, RREB1, TLR8, IRF8, MSRB1, GNAI2, MGRN1, SNX29, SLC38A12, SDF4, CFAP251, MMP14, WWP1, ABCD1, UGT1A1, DOCK1, TNFRSF8, TIFAB, HSD3B7, SEL1L3, TECR, SLC39A2, HEY1, GAB2, GLTP, ACOX3, SLC7A7, MSRB2, BCL2L11, RNF150, SCARB1, IFNGR2, SOX4, RCBTB2, SLC46A3, RGS12, MAN2A2, CARD11, TSPAN10, KIF3A, SPSB1, PINK1, ENO3, RFFL, NECAP2, AOAH, MEGF8, SFT2D2, TCN2, ELOVL7, THBD, MAP3K8, SLC12A9, IL15RA, RNF13, UGT1A9, UGDH, DRAM1, STOM, IRF7, PPIC, PDLIM4, HACD4, TK1, CCL5, SPG7, DNAH17, CARD19, DNAJB14, CSK, DGKI, GSDMD, MS4A7, SOWAHC, ISG15, TNS1, PREX1, RNF130, CD72, FERMT3, F13A1, ABR, EPHX1, LRRN4CL, SUSD3, DPEP2, PCDHGA9, SCAMP5, GPR176, ANAPC2, TMEM38A, GPR162, TBC1D13, PDE7B, S1PR1, LRRC25, CSF2RA, SLC13A3, CSRP1, USF3, ATE1, IFITM2, TPD52, NAA60, MET, ZCCHC24, STARD5, XIAP, SLC2A6, RGSL1, CORO7, GALC, SLC9A7, IRF3, MIER1, NSMAF, PCDHGB7, RTKN, C3, CRLF2, XYLT1, HELZ2, DOCK8, SLC16A10, MCOLN2, NAPEPLD, ANO6, MFAP3L, RSAD2, HERC2, LZTR1, NEK9, SERPINA12, TRIM14, CDK5R1, ITM2C, BCAT2, RABGAP1, PIAS1, PKD1, GAS7, REEP5, XYLT2, ALDH16A1, SP110, IQGAP2, VAV3, RNF213, NR1H2, SRGAP2, RAET1E, SP140, SMTN, TUBB2A, TNFAIP2, ADGB, TALDO1, PGGHG, ORAI1, SLC8A2, PCDHGA6, ZBTB20, KIF26B, CCDC50, MEIS3, ZEB2, CD33, YIPF3, PHKB, ATG4C, PTPN14, AXIN2, ZMAT1, LITAF, ABTB1, CLEC2D, NOS2, REPS2, ITGAL, ANAPC5, CASP7, RCSD1, PLEKHA4, TFDP2, ZYX, ALOX5AP, WBP1, ARF3, STXBP3, FBXL20, PCDHGC4, PSMB9, IDH3G, PCDHGA4, ERBIN, ATP2B4, INSR, SMARCA2, PDCD4, ABCC5, KLC4, PCDHGA11, YPEL3, MYO9A, ST3GAL1, ACVRL1, GIT2, NCF1, PCDHGA7, B3GLCT, MXD4, IL12RB2, MPST, GNGT2, CD302, ADCY3, OSBPL2, MYBPC1, TPRA1, TSPAN13, PACS1, ABHD17A, NHLRC1, ENTREP1, TMEM234, ZC3H12A, CYTH1, CASP4, WDR45, CD22, HERC1, APOC4, RNF44, TRAF1, KLHL24, CDC42EP2, RNASEL, ACP2, LRRC61, NOD2, B4GALNT1, ULBP1, LAMTOR2, TEX101, RNF144B, ALDH3A2, AIF1, RELB, PRAM1, GRK2, INPP4A, ABCD2, AP1S2, FAM151B, ALDH2, CTSF, SH3PXD2B, MMP15, PCDHGA3, ADGRE1, PTGS1, IRAK1, TAPBP, H6PD, CACNA2D1, CTDSP1, SLC35F6, SNAPIN, ADAM19, PXMP4, P2RY6, ULK2, PAQR4, CNTD1, NRCAM, IFIT1, KDM7A, CHMP3, GUSB, CTSH, BLVRB, SHISA5, TAX1BP3, BLOC1S5, TRIP6, SESN1, IFNAR1, SBNO2, ARHGAP17, SMIM14, SLC11A2, SLC15A3, ARHGAP31, RASA3, PKIB, AKR1A1, CAST, OLFM4, PRKACA, NEDD4L, UGT1A8, KRT10, INPP5D, SH3PXD2A, SLC25A39, SPHK2, PIK3R2, NINJ1, SH3GLB1, PSAP, PLD2, CHST7, P2RX4, LTC4S, MYADM, SLC11A1, CEBPA, SLC35A5, ACSF3, TMEM165, PCDHGC3, CMPK2, PTP4A3, GLMP, HFE, SMOX, TIPE2, SIAE, SORL1, MGST1, CD38, PCDHGB5, GLUL, STX7, MMP8, EXOC3, IL1A, TBC1D9B, EBI3, CDC42SE1, TRMT2B, SIRPA, OCSTAMP, KPTN, MPC1, IGSF6, CAPN5, SLC40A1, AP2S1, LAIR1, ABCC2, B3GALNT1, CFH, MTURN, PI4KA, AGO4, FAM219A, ANKS6, FABP4, GLIPR1, TBCK, TNRC6B, NMI, TMSB4X, AP1B1, APOC2, ZFYVE28, DEPDC5, TMEM134, CD300A, MYO1F, SMO, RUFY3, SLC36A2, GSAP, LDAF1, TBC1D2B, MAP1LC3A, TEP1, AKAP13, PCDHGB4, IFT172, CCDC91, BCKDHA, COPG2, CRIM1, CSF1R, PARP9, SH3BP2, DPY19L4, ATP9A, SLC22A4, SGK3, ABI3, FYB1, PCDHGB6, MAN1C1, TM2D2, SLC26A11, ZNF740, TMCO4, TMEM176A, LRGUK, RIGI, STKLD1, SEMA4A, LY9, B3GNT3, PLD4, ATG2A, CSNK1G2, IFT140, ECM1, CREB3L3, EFHD2, TRAFD1, NAGA, SRD5A3, PTGFRN, ANKRD44, SPI1, BNIP3L, CD74, LSP1, CALCOCO1, PGBD5, ITGB5, WTIP, ABCC3, PTOV1, MR1, RAC2, GSTA3, ASB11, PTPRO, MAPK3, APOE, DRC9, IDH2, AP2M1, ECHS1, PLEKHG2, ETV6, HGF, RTN3, VIPAS39, KDELR1, SGPL1, VPS13D, EVI5L, TTC9, DONSON, PALD1, B3GNT7, FRMD4B, SLFN5, SLA, ANXA3, FOS, SRC, ATF5, TRIM29, CD48, ADAD2, LY86, RNASE4, DRAM2, PCDHGA1, TRIM56, IFI27, SNX13, SUN2, MOCS1, MESP2, XAF1, FCGRT, DOCK6, ABCA7, GPR84, SLC43A2, NOD1, MYO1D, STARD8, TBC1D1, SLC6A6, CREBRF, RBM47, RELL1, IFNGR1, TRAP1, NTAQ1, RTP4, DHX58, STAB1, SLC2A8, PCDHGA2, CRYZL1, PCDHGA10, MS4A4A, USP18, SLC25A45, HSD17B4, GPR85, TFEC, HERC6, SLC10A6, MGST3, KYNU, PTK2B, COG2, OLFML3, C1QC, ADCY9, BCKDK, HES6, TYROBP, TMEM106A, OAS2, FAM174A, CORO1B, ARHGEF37, LAPTM5, SIGLEC1, SAMD9L, FCER1G, FUT7, ARAP3, TMEM50B, UBE2L3, LGALS3BP, TM4SF5, NXPE4, ENTPD1, ARAP1, CTNNA1, FAM167B, DDAH1, EMP3, PILRA, MAP7D1, ACADVL, MYO9B, PHYH, SECISBP2L, TMEM176B, DHRS4, FGD2, TNIP1, FAT3, TBC1D8, DPM3, APBB2, GRB2, PPM1H, SFXN3, EVL, PDCL3, TREML4, CRAT, ALS2CL, MED15, S100A11, TRPS1, KLHL38, SGSM2, RAB7B, ARHGAP25, USP8, RGS7BP, AKAP10, CEBPG, OCEL1, CD47, TGM2, RAB10, IL10RB, POLR3GL, SLC7A8, OCIAD1, FES, IFI30, PISD, DHRS1, CSF3, FAM234A, MFSD6, SNX4, SERINC3, CALCRL, ADCY7, CXCL10, VPS39, FLOT1, HTATIP2, NEURL3, IL10RA, TNS4, PLCB2, LST1, HVCN1, YIPF6, DMXL2, CST3, PTMS, SGSH, KMO, PHYHD1, GNG2, AGT, BAHCC1, PCDHGA8, PLA2G15, NCF4, CXCL2, BSDC1, PARP10, LIPG, KIF1A, ELAVL4, FRY, ANXA6, CSAD, DHRS3, ERAP1, RAB11B, MYH10, VPS28, AUH, ACADS, TYK2, HCK, RUNDC3B, ING4, TSPO, RAB11FIP4, PLXNB3, PGAP1, ZNF513, KSR2

Column: 41420_2025_2295_MOESM5_ESM.xlsx-aged_BV-2_vs_human_downreg-human_mouse
Genes (168): ATP2C1, TNFAIP3, MAPKAPK3, SGK1, SPOPL, DUSP1, IPO8, NCOA1, GNAS, CCNG2, SIPA1L2, UBE2H, SOD2, RBL2, MBNL2, ATP8A1, SETD3, TGFBR2, HGSNAT, PARP14, GBP2, LCP2, PLXNC1, NFKB1, ARHGAP19, MYOF, CCDC125, GNAQ, LYN, RAC1, CDK19, BCAS3, MPP1, ATL3, HECA, MAPK1, YWHAH, RASSF4, C5AR2, ITPRIPL2, WDFY3, IRAK2, MGAT5, ATP7A, KLF11, CAPNS1, LPIN2, FCHSD2, FOSL2, TBC1D23, PTPRJ, SMAP2, RUNX1, CAPN2, MAML2, ARL4C, KDM5B, LYST, SLC8A1, CD93, SBF2, CACNA1D, CCNI, GATM, GBP3, MPEG1, CYBB, RP2, BCL3, NBR1, ATXN1L, TXNDC16, LMBRD2, RALGAPA2, TDRD3, RASSF2, CPD, FOXO3, MYL6, GALNT1, ITGA6, APP, RAB8B, SDC3, ZW10, PGRMC1, GNA12, SLC22A23, CD81, ATF3, RASSF3, IDS, MTCH1, EPB41L2, LAMP2, TPM4, ABCA1, CYRIA, TGIF1, ITSN1, MRC1, RIPK1, TDRD7, RMND5A, ARFGEF2, CTNNB1, SPAG9, MMP19, TGFBR1, SDCBP, ADAM9, OSBPL11, WSB2, SCARB2, TMEM154, ENSA, RNF103, RPS6KA3, KCNK13, PICALM, CD83, PTPN1, RALGPS2, GABARAPL1, RPS6KA5, HBP1, PTPRA, STK38, NLRP3, DAPK1, SYT11, RAB32, RAB5B, P2RY13, ETV3, KCTD12, EIF2AK3, KHNYN, MARCKS, ARID5B, PRDM1, MYL12B, DTX3L, MERTK, EP300, FGD4, SLC36A4, KDM3B, OTUD1, FEZ2, CCRL2, ZDHHC2, LNPEP, ELF4, GPCPD1, TIMP2, CTPS2, PNRC1, LPCAT2, TSC22D3, PLIN2, CLEC7A, ATOSA, CCL4, AKT3, CTSO, MAFB, RAPGEF2

Column: 41420_2025_2295_MOESM5_ESM.xlsx-aged_LPS_BV-2_vs_human_upreg-human
Genes (1026): CCDC159, NLRP5, TMED1, PNPLA6, GGTA1, THOC6, HACL2, BCCIP, PITPNA, VAMP4, IGSF5, SLC25A29, RPS6KB2, HINFP, CNOT6L, FAM3C, SCN1B, PHC3, ARHGAP33, HAMP, ASXL3, FLOT2, MTG1, MYNN, RPS28, KCNQ4, SMURF2, AP2A1, ROBO3, SMARCC2, TMEM175, TRMT2A, TUBGCP2, KDM6A, ZMAT4, PPIF, PRPS2, ARL6IP4, LZTR1, BLTP3B, HLA-DQB1, MCM5, MKRN2, LSM7, ZNF692, AARSD1, TNIK, MEGF10, MED24, ANXA6, RUVBL2, CDK11A, XPO5, INTS11, C12orf57, ZBTB7A, POLD2, SLC24A2, FILIP1L, FRS3, RXRB, POLR2J2, TMEM41B, HSPA14, UBXN11, METTL22, POMT1, MEX3C, ATPAF2, SPSB3, GTF2B, ADNP, SPTSSA, YJU2B, ALKBH7, SACS, OCRL, ZFAND4, PTPRM, TNFRSF14, SNRPE, HLA-DRA, CLPP, CEBPZ, MCM7, ENO3, RPS21, ZMYM6, RASL11B, ATP8A2, ITGA10, P2RY14, SLC30A2, MNMIP1, NCOR2, RPL35, TKT, TOP2A, WDR36, TBL1X, NUDT22, POPDC3, POLR2L, TUBGCP6, ZMYM5, COPB2, KCNN4, CYP27A1, CAPN1, RASSF3, CABYR, WASL, GADD45GIP1, PSMD13, CAPNS2, FDX2, SPAST, FKBP6, NDUFV1, CSNK2A3, GPI, ALDOA, ABHD16A, PLB1, RMND5A, GPD1L, ME3, PRDM5, ZNF76, MAP3K11, ENPP3, PPOX, LNPEP, TOPORS, LEPROT, CTCF, UQCRQ, ATP5F1D, P2RY13, WAPL, RPS6KA6, TMEM91, PPARG, AIP, STRN, SPIN2A, METTL17, NUMA1, ZXDC, IGHMBP2, TFRC, TRABD, APOE, VARS1, TWF2, RIT2, USP20, RGPD5, JADE2, MCOLN1, HIPK3, ATG2B, HLA-DQA1, PACS2, ITGB4, GPS2, IL13RA2, PGGHG, ZNF319, SLC25A6, IKBIP, H2BC11, SFI1, NFIC, BCKDHA, ARHGAP19, KLRD1, USP9X, PARP15, SYNJ2, GPR108, WRN, TBC1D8B, ING4, EIF4EBP1, MSH5, CUL9, ARL2, PELI3, ATF7, SDF2L1, CHST12, LPCAT4, SLC17A9, HPS1, INKA1, RNPEPL1, ADAMTS5, CERCAM, LMAN2, CISD3, MAPK10, WLS, GPS1, KIAA1328, DPH1, CKAP5, HLA-DRB1, RGS12, MUC1, FBXW4, SLC9A7, SP4, ZCCHC3, STK17A, CYBC1, SSNA1, TXN, EEFSEC, TSC2, TBCB, RPS7, FIS1, PLD4, AURKAIP1, PKN1, GPRASP2, EPS15, DNAJC17, MEF2A, PGLS, ACAD10, TRIM28, PIKFYVE, ARL4A, TCF21, ZCCHC7, MCRS1, SAMD9, SQLE, DOK1, FLAD1, ARL4C, CBX2, IBTK, JAG2, KRAS, NADSYN1, NCOA4, USP26, CDYL, NT5C, EPN2, KIF2A, ZBTB46, EXOSC5, RPLP1, HOOK2, ZFYVE27, MAN2C1, LRCH4, WDR27, LIX1L, ZFP36L1, RPS23, DHRSX, ENG, TOR2A, TFEB, UBA7, SLC25A39, HELLS, TBC1D21, CCM2, EGLN2, CSK, PRELID1, LRBA, PPP2R5E, H2AC6, NAA10, MFGE8, PPP2CB, GAS6, TERF2IP, NPRL2, MDGA1, EPM2A, SLC15A5, LRPAP1, FBXL4, CDK2AP2, H2AC8, STX10, BRAT1, SPG7, SLC39A11, DENND10, COX7B, GABARAPL2, RFWD3, HLA-C, SCAP, CORO1A, LHFPL3, NSUN5, PAXX, INTS7, ARFGEF2, CSF3R, RIC3, SMIM43, ZKSCAN3, PTPN13, FAM89A, TMPO, EPB42, PSENEN, CDK10, DEPP1, SH2D3C, PLA2G4A, PHLPP2, GCC2, GAK, ANKRD52, MYG1, TRPM2, GFPT2, ITSN2, LIN7C, GMPPA, TFDP2, PDP2, ARSA, KIF3B, WDR48, ZNF282, ARFGEF3, AP1G2, LIG1, TAF9B, FAM156A, ZNF518B, ELOB, ZBTB48, VBP1, B3GAT3, SIPA1L3, PLA2G6, TACC2, POPDC1, CALHM2, DUS1L, DENND3, RASSF9, LLPH, RTL8A, PAPOLG, TECR, PLA2G4B, ADAM10, OXCT2, TTLL4, RNF17, FBXO10, GOLGA6A, UBXN6, MECOM, RHOT2, HPGDS, SGSH, HLA-B, MTMR11, TMEM94, SLC22A24, HMGCS2, MAP2K5, SLC5A4, IPO9, LANCL3, LMF1, PUS10, ZBTB2, GAN, RPL36A, MAN1B1, WDR74, RPL32, PELI2, ATG4B, TAB3, IL6ST, POLR2E, NDUFA13, HLA-DPB1, PANK4, ABCC10, B4GALT7, SAMD10, TNK2, KLF10, ECD, ALG3, SETD9, MCMBP, MPST, GRAMD1A, ARHGAP4, UROD, NCOA2, TMEM267, ARHGAP45, NEURL4, GTF3C5, FPGS, FUT2, AKNA, NDUFC2, NIPAL1, RNF123, GALE, WDR81, CSRNP2, RPL29, TIMP3, RNF39, MUTYH, KCTD13, CRY2, STXBP2, ARHGEF10L, VPS28, DMAP1, FAM216A, NR1H2, N4BP3, PLEKHM1, TOMM70, PSIP1, COMMD4, EIF4EBP3, IMP4, MRO, ARHGAP20, FAM53C, ARHGAP27, HMBS, RAB11FIP3, ACADVL, SYMPK, IRF3, TMEM87B, CTSH, USP17L2, IRAK4, SPRED3, POLL, PHF3, HSPA6, SRSF10, DSCAM, SNRK, DDAH2, RALGAPB, NDUFS8, SMAD4, TSC22D3, ATG16L2, INKA2, CAPN3, ZBTB16, TMC6, INTS15, MERTK, MYO1F, MIMS1, BLTP3A, TMEM109, NCOA3, ARF5, SETD3, AKAP13, RBM22, KAT6A, GSTP1, KIF13A, ASB8, EAF2, HOMER3, ZYG11B, KLHL7, UCKL1, CDS2, FAM199X, SIVA1, RGPD4, OSBP, P3H3, PHF11, NBEA, GATM, PLOD3, PLA2G15, DEAF1, ZBTB44, NBPF9, HLA-F, BCL6, SEC24A, ZFTRAF1, UBE2H, PABPC1L, PAK3, RPL36, CDC42BPB, HMGCR, LSP1, RAB4B, MYL12B, TNFRSF10D, STK32B, CHID1, CTSD, GPM6B, NKX3-2, HS3ST5, KMT5C, ATP5MC2, SLC25A26, ATP13A1, RAB11B, BSG, KHNYN, DNAJC11, IDH3G, CPEB3, TATDN3, GRN, KLHL6, SCML2, ENTPD6, TRAF3IP3, PRKCI, CYLD, SLC39A13, MCC, FBXW12, LPIN3, TLR4, COQ9, ADAM18, GSTA5, CFD, PYCARD, ZBTB12, DDX19B, LYZ, REX1BD, CDC14A, RBM28, RECQL5, SLC25A31, DHX30, ARFIP2, RGPD3, ARHGAP36, TMEM14A, ACVR2A, ATP5MJ, NEIL1, UNC45A, ANAPC11, KDM1B, EIF3CL, MMUT, NUP42, IVD, OTUB1, IGFLR1, ZMAT5, ZFHX4, PABIR1, SMC6, MRPL12, STT3B, MED29, PHPT1, DNAJC2, HLA-DPA1, DHX16, STK31, ELF5, GATAD2B, GALT, ASCC2, SGSM2, MED14, RBCK1, RANGAP1, CARD19, CACNA2D4, AKIRIN2, H2AC18, LIN9, TBC1D17, DUSP15, AUP1, RPS3, SGPP2, SLC38A10, DGAT1, CENPT, AGFG2, U2AF1L4, ALKBH6, EIF4A3, TOP3B, LARP1B, CHAF1B, AP1M1, FGD2, OTULIN, TAOK2, MIMS2, GOPC, MOB1A, RNF166, NOCT, MYO15B, FNBP1L, FGD5, MRPS26, SLC7A2, ABTB1, HSD17B14, SRSF9, GNE, C1QC, ROMO1, ATP1A2, ACOT8, SIPA1, H2AC25, QTRT1, KHDRBS2, TTLL3, TIMM13, HACD2, ATAD3B, PNMA8B, ADAM15, CUL4B, SP2, AGL, NMRAL1, MSL3, TRIM45, IFITM2, NARF, ASF1A, STAG2, ABCA2, MYDGF, SALL2, DNAJC22, MAP4K1, COPE, C1QA, TMEM182, PRKCA, NAT9, NHP2, LAMTOR2, CCDC142, RBBP7, FAM168B, DYNLT4, EIF5B, TMCO6, C6orf136, F2R, GPX4, HTRA2, HNRNPA1L3, MAFB, ANKMY1, SMIM29, LRRC8B, SP5, EDC4, MORC4, COMT, SNX8, HOXC5, ARL2BP, HEMK1, GNAS, NUDT14, ZNF467, NFE2L3, KIF21B, UNKL, MRPL28, MFAP2, GASK1B, FAM156B, YIF1A, CCL23, ERO1B, SGCB, ZNF615, ARFGAP1, POLA2, MLXIPL, IDH2, JAK3, TASOR, TSHZ2, FERMT3, ZNF18, CXCR5, SLC38A3, ZBTB35, GNB5, NAB2, ZNF677, LYSMD4, KLF4, RGPD2, TMEM167B, DOCK8, RBAK, PANK3, HDAC5, PQBP1, RRAGD, TIMM17B, FBXO11, ELK4, USP6NL, PAQR6, PLXNB2, HLA-DMA, CREG2, PIK3R2, MSTO1, DTX1, TMEM248, ELMOD3, RABAC1, EGFL8, PHF24, INTU, KCTD4, KDM2B, MAGOH, WDR83, VSIR, COPS3, MRPL55, ANTXR2, SCYL3, NDUFB7, SIL1, CLEC7A, RNF169, CORO7, NELFA, ASAP1, ANKH, RBBP9, H2AC20, MORC2, NUCB1, RASSF6, SCNM1, ST6GALNAC4, SLC26A6, REEP4, LGALS9, DNAJC15, CALHM6, SLC8A2, CPSF1, TUFM, GAA, GSPT2, CIITA, BAZ1B, MAT2A, HLA-DMB, CCNH, UTP4, RFC4, FKTN, ZBTB5, RBMXL2, AGER, LRCH2, WDPCP, RHBDD2, BMPR2, NDUFA3, SYNGR2, MRPS34, TUBG2, TMSB15B, TMEM120A, MAP3K3, CCDC57, PGR, SPIRE2, SYNCRIP, SMARCA2, RPS27, RPL28, CD36, EXT2, RPUSD3, METAP2, MIOS, IRGQ, NKAPL, ORC6, XRCC3, MTX1, VPS52, RGL2, POLR2J, HLA-A, WHR1, USP39, ZDHHC22, LMBR1L, P2RY6, FCGR3B, CCND3, RPL23A, ATP5F1E, ABHD14A, TUT7, KLHL9, RNF40, RAB5B, TMEM222, RAP2B, ACO2, NTRK3, MMRN2, CTC1, TSPO, KLF3, SCARB1, RCN3, PCIF1, PTPRA, UQCRC1, TMEM150A, SNN, TGIF2, TBCD, GUK1, MT1X, SRR, DNASE1L1, ACBD6, CDK20, LYPLA2, CDK13, ATL3, PHKG2, LSM4, HSPB1, FAM3A, SLC4A7, PDS5A, ARHGAP9, PRAG1, METTL26, TIMM44, MRPL34, POLR1H, ZNF408, ZFPL1, ATG9A, RC3H2, SELENOH, TBC1D10A, TRMU, ATP1B4, RBM4B, RANBP3, BCAP31, DOK3, SPOUT1, FOXO4, POLR2J3, UBE4A, LRRC37A2, ZFAND6, RFX8, NDUFA11, SHISA9, KNOP1, FXYD5, CCS, ARHGEF1, IPO8, CHML, MICAL1, FHIP2B, DCXR, SNAPC2, MYLIP, MYL6B, ST6GAL2, LTO1, GRK2, NLRP4, RPIA, CIAO2B, SNX19, EML3, BCKDK, ATP6V0E2, SNX13, ERBIN, SOD3, HMG20B, PLTP, MIPOL1, PRMT7, RAPGEF3, SLC25A45, FARSA, UBXN1, HS3ST2, TRAPPC5, TSC22D4, TNFSF13, H2BC18, KCTD21, CCNT2, SKI, H4C3, RPL17, MAN2B1, ARL17A, SCYL1, ARL14, SLC44A2, CHMP1B, PAN2, ITGA7, DPY19L2, LSM2, SHKBP1, ACAA1, PLD3, ANKLE1, CES2, HLA-E, TRIM27, APEH, PTPRC, MIGA2, NLK, SCRN2, FMNL3, KDM3B, IFNE, ANKZF1, ENGASE, GOLIM4, PMS2, MSH3, NCAPH2, HNRNPU, XBP1, RNH1, HSPA1B, MAP2K4, BTBD8, CCNY, EXOSC7, TOP2B, CPNE1, WDFY4, PRAM1, IFI27L2, RPS15, PATL2, C1QB, CHCHD5, ZNF845, UQCR11, DNAJC21, NEDD4, FAM193B, PNRC2, ARFGAP2, UTP14C, RPL36AL, RBM15B, VAMP5, DNAJC4, AQR, MRI1, DDX11, CNTNAP3, CLASRP, BCS1L, ACCS, UBAP2, LENG8, ADISSP, HRH2, CDC5L, ZNRF3, ATF2, TRAF7, DACT2, AHNAK, LMF2, ENPP2
